Source: Rummagene, which extracts columns of genes from supplementary tables. Genes are given as human symbols even where the study used another organism, and not in the table's order.

Genes (6): C3, C1QA, C1S, TF, C1R, P2RY14
Column: 41598_2021_Article_90112.nxml--Primer_name
Caption: by 40 cycles of denaturation at 95˚C for 5 s, annealing at 60˚C for **1**  Detail information of primersC1RC1SC1QAC3P2RY14SEPRING1TF

Paper: PMC8185094
